Gene lists read by software from the paper's tables and supplementary files (Rummagene). Names were converted to human gene symbols, whatever the organism studied; row order is not kept.

Genes (7): IL4, IL6, MUC2, OCLN, IL10, TJP1, CLDN1
Column: microorganisms-12-01536.nxml-Table_2-Genes

Paper: PMC11356216
